Paper: PMC6909945
Source: Rummagene, which extracts columns of genes from supplementary tables. Genes are given as human symbols even where the study used another organism, and not in the table's order.

Column: jcav10p6779.nxml--Gene
Caption: In current study, **1**  Hub genes in the module related with pathological stagelogFCEHHADHACADMAGXT2BBOX1HAO2ANK3GOT1PHYHSLC27A2SERPINA5DDCHIBCHFBP1HMGCS2DMGDHLRP2CUBNECHS1
Genes (18): ACADM, AGXT2, ANK3, BBOX1, CUBN, DDC, DMGDH, ECHS1, EHHADH, FBP1, GOT1, HAO2, HIBCH, HMGCS2, LRP2, PHYH, SERPINA5, SLC27A2
